Source: Rummagene, which extracts columns of genes from supplementary tables. Genes are given as human symbols even where the study used another organism, and not in the table's order.

Genes (5): SLC30A8 APOE APOC3 PCSK9 ANGPTL3
Column: 11357_2025_Article_1548.nxml-Table_1-Gene

Paper: PMC12397041
